Gene lists read by software from the paper's tables and supplementary files (Rummagene). Names were converted to human gene symbols, whatever the organism studied; row order is not kept.

Genes (23): ACAT2, ALDOA, CAMK2G, CARHSP1, CEACAM1, EEF1D, EEF1G, IFI35, ILF2, IMPDH1, KRT19, LDHB, MIF, PRKAR1A, PSME3, RPLP1, RUFY1, SSB, STAT1, TKT, TPM1, TPM3, VIM
Column: biomedicines-08-00141.nxml--Gene_Name
Caption: found 24 proteins that have previously been shown to be present in synovial fluid (**Table 1**)  Synovial fluid proteins identified as autoantigens in this study.*IGHG1 (IgG1)ACAT2ALDOACEACAM1EEF1GIMPDH1KRT19LDHBMIFTKTTPM3VIMCAMK2GCARHSP1EEF1DIFI35ILF2PRKAR1APSME3RPLP1RUFY1SSBSTAT1TPM1

Paper: PMC7345460
